Paper: PMC5777879
Gene lists read by software from the paper's tables and supplementary files (Rummagene). Names were converted to human gene symbols, whatever the organism studied; row order is not kept.

Column: v1.xml-Table_1-Gene
Genes (30): CAV3 UBR5 RIMS1 PI4KA KCNQ1 KCNE2 CALM3 PIK3CG CIT AKAP9 UBR4 RYR2 ANK2 DSP SNTA1 CALM2 TRDN CALM1 SCN5A SIRT6 SLC2A5 KCNE1 KIF21B KCNJ5 SCN4B KCNE3 KCNH2 WDR26 NOS1AP KCNJ2
